Paper: PMC2876055
Gene lists read by software from the paper's tables and supplementary files (Rummagene). Names were converted to human gene symbols, whatever the organism studied; row order is not kept.

Column: 1755-8794-3-16.nxml--Gene_Symbol
Caption: whose expression was most closely linked to the prognostic clusters identified using the entire **2**  Top scoring genes from ROC analysisCDC20RRM2CCNB1MAD2L1PRC1CDC2CDKN3
Genes (6): CCNB1 CDC20 CDKN3 MAD2L1 PRC1 RRM2
